Gene lists read by software from the paper's tables and supplementary files (Rummagene). Names were converted to human gene symbols, whatever the organism studied; row order is not kept.

Genes (16): HDAC2, PTEN, EGR1, CDK1, IL6, HDAC3, DNMT1, DNMT3A, GAPDH, STAT1, DNMT3B, CCNB1, E2F1, CD40, TSC1, HDAC1
Column: Table_1.docx-0-Gene
Caption: values from the 11 normal pituitaries. Primers used in this study are listed in **Table S1**  Primers. *MGH-PGA Prime Bank: https://pga.mgh.harvard.edu/primerbank/  Click here for additional data file

Paper: PMC9136140
